Paper: PMC7189932
Gene lists read by software from the paper's tables and supplementary files (Rummagene). Names were converted to human gene symbols, whatever the organism studied; row order is not kept.

Column: 978-981-10-2923-3_Chapter_3.nxml--EU_standard_EN779
Caption: and ULPA filters according to national standard GB/T13554-2008 are shown in Tables 3.25 and **3.26**  Approximated comparison of several standards for air filters from China and abroadG1G2G3G4G5C1/C2F7F8F9F10F11F12F13F14U15U16U17
Genes (10): PRB3 F8 BAG6 C6orf47 F12 F10 F9 F11 GPANK1 F7
